Source: Rummagene, which extracts columns of genes from supplementary tables. Genes are given as human symbols even where the study used another organism, and not in the table's order.

Genes (29): BDNF, FYN, HDC, HNMT, HRH1, HRH2, HRH3, HRH4, IL13, IL1B, IL4, IL4R, IL6, MAP3K1, MAPK1, MME, NGF, NTF3, NTF4, NTRK1, NTRK2, NTRK3, PLCG1, PRKCA, TAC1, TNF, TNFRSF1B, TRPA1, TRPV1
Column: 7196981.f1.docx-0-Gene_symbol
Caption: Supplementary materials contain supplementary table 1 that lists all analysed genes and their expression assay IDs and supplementary table 2 that contains primer sequences for gene expression analysis in the rat model of allergic inflammation  Click here for additional data file

Paper: PMC7305544
